Paper: PMC8763657
Source: Rummagene, which extracts columns of genes from supplementary tables. Genes are given as human symbols even where the study used another organism, and not in the table's order.

Column: MOL2-16-549-s001.docx-1-Gene
Caption: 17.7 months (range, 2.1–19.3), 13 patients (31.7%) had disease progression, among whom nine (Table **S1**)  Fig. S1. The mutational frequency against two publicly available datasets in the context of recurrent driver genes. Fig. S2. Comparison of cfDNA levels between clinical parameters in patients with hepatocellular carcinoma (HCC). Fig. S3. Comparison of cfDNA levels between recurrence or non‐recurrence in patients with hepatocellular carcinoma (HCC) at different time points (at 1 month, n = 5 for no recurrence group and n = 9 for recurrence group; At 4 months, n = 3 for no recurrence group and n = 5 for recurrence group). Fig. S4. The mutation profile of ctDNA and hepatocellular carcinoma (HCC) tissue DNA, showing mutated genes in each patients (left), shared mutations both in ctDNA and HCC tissue (red spot). Fig. S5. Prevalence by genes in patients with hepatocellular carcinoma (HCC) before and after surgery. Fig. S6. Prediction performance of ctDNA and clinical parameters by receiver operating characteristic curve (ROC) analysis. Fig. S7. The Kaplan–Meier analysis of median variant allele frequency (VAF) of ctDNA for tumor recurrence. Table. S1. Predictive factors associated with hepatocellular carcinoma (HCC) early recurrence by using machine learning method. Table. S2. Gene variants detected in preoperative or postoperative ctDNA from early recurrence hepatocellular carcinoma (HCC) patients  Click here for additional data file
Genes (8): ALK, CTNNB1, FBXL7, FBXW7, MET, NFE2L2, NRAS, TP53
